Paper: PMC9552891
Source: Rummagene, which extracts columns of genes from supplementary tables. Genes are given as human symbols even where the study used another organism, and not in the table's order.

Column: jamanetwopen-e2235648-s002.xlsx-eTable_1-Unnamed_3
Caption: Information of Instrumental Variables for Leukocyte Counts eTable 1. Information of Instrumental Variables for Leukocyte CounteTable 2. Information of Instrumental Variables for Lymphocyte CounteTable 3. Information of Instrumental Variables for Monocyte CounteTable 4. Information of Instrumental Variables for Neutrophil CounteTable 5. Information of Instrumental Variables for Basophil CounteTable 6. Information of Instrumental Variables for Eosinophil CounteTable 7. Information of Mapped Genes of the Instrument Variables for Monocyte Count  Click here for additional data file
Genes (184): ACOXL ADGRF5 AK3 AMZ1 ANKRD44 APBB1IP ARHGAP31 ARRB2 ASXL2 ATAD2B ATG14 ATP6V0D2 ATXN1 B3GNT9 BACH2 BANF2 BCL2L13 BPI C2orf42 CABLES1 CABP7 CACNA1C CACNA1H CANX CASP8 CCDC92 CCND1 CD226 CD33 CD46 CD69 CDK5RAP3 CDKN2A CENPP CHSY1 CMIP CNIH3 CNN2 CREBL2 CRK CSF1 CSHL1 CX3CR1 DENND10 DENND2D DGKG DLG5 DLK1 DNAI4 DNAJB5 DNAJB8 DNAJC13 DOCK9 EIF3B EPS15L1 EXOC3L2 FAM13A FANCA FGD3 FRAT1 FUT7 GCNT2 GJB7 GLCCI1 GPR157 GSK3B HDAC7 HDAC9 HIVEP3 HOMEZ HSF2 HTRA4 HTT ICAM1 IFT52 IKZF2 IL17RA IL7R IQGAP1 IQSEC1 IRAG1 ITGAM ITPR2 JCAD KANSL2 KAT6A KDR KLF3 KLF5 KMT2E LAMB2 LAPTM5 LEPR LIMA1 LSG1 LSM4 MAP4K4 MAPK4 MAST2 MBD2 MCM3AP MECOM MED12L MET MGAT3 MICAL3 MLXIPL MRPL3 MXRA7 MYO1H NABP1 NBR1 NDFIP1 NEK10 NEU2 NHEJ1 NIPSNAP2 NLRP3 NMU NOSTRIN NRIP1 NUFIP2 PAK2 PALM2AKAP2 PARD6G PIGL PKD1 PLCG2 PNPLA3 PRKCE PROK2 PRR14L PSTPIP1 PTEN PTPN1 RAP1GAP2 RBPMS RCBTB1 REEP3 RHOF RILPL1 RMI1 RPS6KA1 RREB1 RUNX1 SAE1 SAG SBNO2 SCD5 SCIMP SELE SH3D19 SIK3 SLC17A3 SSH2 STK25 STMN3 SYNRG TAGAP TBC1D22B TCF7L1 TFPI THAP12 THOC7 TIMD4 TMEM150C TNFAIP8 TPST1 TRMT11 TUBG1 UBE2I UGCG UNK VIPAS39 VPS13B VPS16 WDFY2 ZC2HC1A ZFPM2 ZNF365 ZNF366 ZNF777 ZNF786 ZNF792

Column: jamanetwopen-e2235648-s002.xlsx-eTable_2-Unnamed_3
Genes (285): ABI1 ABL1 ABLIM2 ABO ABT1 ACOXL ACTB ADCY5 ADIPOR2 ADTRP AKAP1 AMZ1 ANK1 ANTXR2 AOC1 APBB1IP APOLD1 ARHGAP15 ARHGAP19 ARID5B ARRB2 ARVCF ATP6V0A2 AUTS2 BACH2 BANF2 BANK1 BCL2 BCL2L2-PABPN1 BRI3 CALCRL CAV1 CBL CBX7 CCDC126 CCDC170 CCDC38 CCDC66 CCR7 CD200R1 CD200R1L CD300LF CD69 CD82 CERS5 CHAF1B CLCF1 CLEC16A CMC1 CNR2 COBLL1 COL2A1 COL4A1 CORO6 CRB1 CTCF CTDNEP1 CXCL12 CYP2C19 CYP3A5 DCLRE1C DDX60L DGUOK DIP2A DMXL1 DNAH10 DOK2 DUSP14 DYSF EBF1 EGF EGFR ELF1 ELMO1 ELOVL5 ERBB3 ERCC6L2 ETS1 EVPL FAF1 FAM53B FBXO25 FDFT1 FGD4 FHDC1 FIGNL1 FKBP5 FLACC1 FN1 FOCAD FOXP1 FUT7 GATA2 GATA3 GC GCSAML GLIS3 GOLPH3L GPR75-ASB3 GPR88 GPRIN3 GRK5 HDAC7 HDAC9 HKDC1 HLA-B HORMAD2 HS6ST1 HSF2 ICAM5 IDUA IFI16 IGF2BP2 IKZF3 IL18RAP IL7R INPP4B IRF4 IRF5 ITGAL ITGAM ITPR1 JAG1 JAK1 JARID2 JCAD KALRN KCNE4 KCTD2 KIF27 KLF12 KLF2 KMT5A KNL1 KYNU LCP1 LEPR LIN28A LIPC LPCAT1 LPP LRP4 LSP1 LTBR LY9 MACF1 MANBA MARK3 MCCC1 MDM2 ME3 MED12L MEF2C MEI1 MIER2 MRPL4 MS4A12 MYCT1 NAA25 NBL1 NFATC1 NFATC2 NFIX NINJ2 NIPSNAP2 NLRC5 NOSTRIN NOTCH2 NOTCH3 NSG2 OR6P1 PALM2AKAP2 PDGFC PDLIM4 PEBP4 PGS1 PIEZO1 PIK3AP1 PIK3R1 PISD PKD2L1 PKP3 PLCB1 PLEKHA6 PLXNB2 POC1B POGLUT3 POP7 PPARD PPIL6 PREX1 PRKAG3 PRKCB PRSS3 PSD3 PSD4 PTPN1 PTPN2 PTPRJ R3HDM2 RAP1GAP2 RASA3 RBM39 RBMS1 RBPMS RERE REST RETREG2 RGS22 RIPOR2 ROCK2 ROR2 RPA2 RREB1 RTEL1 SAE1 SANBR SCGB1A1 SCML4 SCN4A SGPL1 SIGLEC1 SLC12A1 SLC29A3 SLC35D1 SLC45A4 SLC47A1 SLC8A1 SLX4 SMAP2 SMG6 SMG9 SP140L SPATA31F1 SPMIP11 SPTSSB SQSTM1 ST8SIA4 STK11 STRBP SUGCT TAF8 TAGAP TBC1D1 TBC1D22B TES TET2 TFDP2 TLE3 TLE4 TLN1 TMEM171 TNFAIP8 TNIK TNRC6B TRAF1 TRAF3 TREML2 TSPAN14 TTC28 UBAC2 UBASH3A UBASH3B UBE2H UBE2L3 UBE2O UBE4B UBXN2A VAMP5 VASN VCAM1 VSTM4 ZBTB1 ZBTB38 ZC2HC1A ZC3HAV1 ZDHHC19 ZFP1 ZFP57 ZFPM2 ZNF217 ZNF710 ZNF800 ZNF844 ZSWIM4

Column: jamanetwopen-e2235648-s002.xlsx-eTable_3-Unnamed_3
Genes (267): ABO ACER1 ACKR1 ACOXL ACVRL1 ADAM33 ADAM9 ADAP1 ADCY5 ADCY9 ADGRF5 AK5 AKAP13 AKT3 AMZ1 ANGPT1 ANK1 ANKRD16 ANXA3 APOBEC3G ARHGEF25 ARPC2 ATOSA ATXN1 BAHCC1 BAZ1A BBX BCL2A1 BCL2L11 BMF BRAT1 C3 CABLES1 CALCOCO1 CASP8 CASZ1 CBL CCDC175 CCDC6 CCR2 CCT3 CDH23 CDK19 CDK6 CDKAL1 CDX2 CEBPE CERKL CETP CFAP184 CIITA CITED4 CMKLR1 CNPPD1 COL4A1 COX4I2 CREB5 CRHR1 CSE1L CSF1 CSF1R CSNK1G1 CTSC CXCR4 CYFIP2 DCAF12 DDB2 DEFA3 DEFA5 DEFB136 DENND2B DEPTOR DGKG DHRS12 DNAH7 DNAJB8 DOCK10 DTHD1 EEIG1 EHD3 EHD4 ELN EMP1 ENG ENSA EXOC3L2 FHDC1 FLNB FLT3 FOXO1 GCKR GCLC GCNT2 GID8 GM2A GNA15 GORASP1 GPR157 GPR35 GRIN3B GSDMD GSG1L GSTM2 GTF2B H6PD HLA-DPA1 HLX HOXA6 IFITM3 IL17RA INO80C IRF2 IRF8 ITGB6 ITPK1 JADE2 KCNJ15 KCNN4 KDELR2 KDSR KIF16B KLF6 KLRC1 KSR1 LEPR LMO2 LPA LPAR1 LPP LRP1 LRRC25 LRRC8B LSP1 LTBR LTO1 LY96 LYZ MAML2 MANBA MAPK4 MATN1 MDFIC MECOM MED12L MED24 MGAT4B MIER1 MLXIPL MRPL3 MS4A14 MYO1H NCOA1 NEK6 NEU2 NFE2 NFIC NHERF1 NIBAN2 NINJ2 NKX2-3 NLRP12 NOL4L NPAS1 NREP NSMCE2 NT5C2 OR2K2 OSER1 OTUD4 P2RY2 PARP15 PBX4 PCED1A PDGFRB PEX14 PGBD2 PIK3AP1 PIK3CD PIK3CG PKIB PLEKHA6 POC1B PPIG PPP1R1C PROK2 PTK2B PTPRF RAB11A RAD52 RASA2 RASA3 RB1 RGP1 RHOF RPAP2 RREB1 RUNX1 RUNX2 SCARB1 SELL SERPINB9 SEZ6 SHBG SHC3 SHOC1 SIRPB1 SIRT3 SLC7A10 SLCO1B1 SMG6 SMTN SORL1 SPC25 SPIC SPMIP3 SREBF1 SRP9 SRSF12 SSBP3 SSH2 ST3GAL5 ST8SIA4 STAG1 STARD7 STXBP5 SV2C SYK SYNRG TBC1D1 TENT5C TERT TGFBR3 TGIF1 THADA THRB TLR5 TMEM156 TNFRSF10B TNFSF13B TNS3 TRIB2 TRPS1 TSPAN14 TSPAN32 UBASH3B UBXN11 UBXN7 ULK3 USP3 VKORC1L1 VWC2 XKR5 XPO1 YLPM1 ZBTB2 ZBTB42 ZBTB7C ZFPM2 ZMIZ1 ZMIZ2 ZNF366 ZNF436 ZNF516 ZNF624 ZNF746 ZYG11B ZYX

Column: jamanetwopen-e2235648-s002.xlsx-eTable_4-Unnamed_3
Genes (180): ABCC5 ACOXL AGBL5 AK3 AKAP11 AKAP13 AKT1 ANGPTL5 ANKRD11 ARHGAP15 ARID1A ATP6V0D2 ATXN1 BACH2 BAIAP2L1 BIN1 BRCA1 BRD3 BTAF1 C3orf49 CBX7 CD226 CD300LF CDC42BPA CDK15 CDK6 CDKAL1 CELA3A CEPT1 CFL1 CHD9 CLEC4G CMIP CNIH3 CNN2 COPS3 CSF3R DOK2 EML4 EMSY ERH EVI5 EXOC3L2 FAM228A FAM43A FCGR3B FNDC3A FOXJ2 FOXP1 GLCCI1 GLG1 GNA12 HAUS1 HBS1L HDHD5 HELLS HIVEP1 HLA-B HNF4A HNRNPK HSD17B13 HTT IL1R2 INPP5D IPPK IQSEC1 IRF8 ISX ITPR2 JAM3 JMJD1C KDM4B KIF18A KLF5 KREMEN1 KRI1 LAPTM5 LEPR LIMA1 LIMCH1 LIPA LRBA LRRC25 LYN MAML1 MAPK4 MAPT MAST2 MBD2 MCM3AP MECOM MED12L MET MLXIPL MRGPRX3 MRPL3 MTOR MXD3 MYO1C NABP1 NAP1L4 NHEJ1 NLRC5 NLRP3 NOSTRIN NUDT14 NUFIP2 P4HA2 PAPSS1 PCSK6 PDX1 PHF24 PKD1 PLCB1 PLCG2 PNPLA3 PPP2R2D PRDM4 PRELID2 PRKD3 PRPF4 PRTFDC1 PSMB7 PTMA PTPRA PTPRN PXYLP1 RAB21 RABEP1 RAD51C RBM38 RBPMS RPN1 RREB1 S100A9 SAMD15 SBNO1 SCAMP5 SELE SEPTIN9 SETD2 SGCD SGIP1 SH3D19 SIRPB1 SMIM14 SPHK2 SRRM3 STK25 STON2 SV2A TAGAP THADA THPO TIMM50 TMCC2 TNFAIP8 TNRC6A TNS3 TOX2 TPST1 TRAM2 TRIB2 TTC17 TULP4 UBASH3B UGCG USP53 VPS13B WDR33 XPO1 ZC3H7A ZFP36L1 ZGPAT ZMIZ1 ZNF101 ZNF366 ZNF398 ZNF423 ZNF699

Column: jamanetwopen-e2235648-s002.xlsx-eTable_5-Unnamed_3
Genes (102): AAMP ABCC1 ACKR1 ACSL6 ADCY5 AFF1 ANO1 ARVCF ATXN7L1 BACH2 BBX BEND3 BEND7 C11orf21 C20orf203 CA5A CCDC102A CCNA1 CCR3 CDK6 CELA1 CRBN CSNK1G1 DEFA4 DSTYK EGF EIF4G3 ENO1 EPS15L1 EXT1 FAM53B FCGR2A FGFR1OP2 GALC GCSAML GFI1B GGT5 GLCCI1 GLG1 GMEB1 GMIP HELB HELZ2 HIP1 HLA-B IL5RA IL7R IQGAP1 KCNJ15 KIAA0930 LPO LTA MANBA MANSC1 MAT2A MEAK7 MPV17L2 MRPL3 NEUROD2 NHERF1 NMU NSG2 NSMAF ORC4 OSTF1 P2RY2 PABPC1L PACC1 PAQR5 PLCL2 PPP1R12A PRAM1 PSMD3 PTPN1 RAB31 RAP1GAP2 RASGRP4 RCN1 RTP2 SCD SCD5 SCUBE1 SLC15A4 SLC2A9 SLC45A3 SLC9A4 SMG5 SRGN SS18 STIM1 SUFU TBC1D12 TBC1D22B TLE4 TMEM273 TNFRSF10C TRIM49D1 TRIOBP UBE2E3 XKR5 ZBTB16 ZFPM1

Column: jamanetwopen-e2235648-s002.xlsx-eTable_6-Unnamed_3
Genes (250): ABCB10 ACSM3 ACVR1C ADAMTS4 ADRB2 AKAP13 ALDOA ALOX15 ALPK2 ANKRD11 ANKRD33B APBB1IP APOH ARHGAP26 ARID5A ASB2 ATG14 ATM ATR ATXN1 BACH2 BANF2 BANK1 BCAS1 BCL2 BCL2A1 BNC2 BRD3 CCL17 CCR6 CD200R1L CD28 CDK6 CEBPE CHD1 CHURC1-FNTB CLC CLDN7 CLEC16A CNR2 CNTN4 COG6 COPZ1 CORO7-PAM16 CPA3 CRADD CRBN CRTC3 CSF2RB CUX1 CUX2 CXCL12 D2HGDH DCAF4 DCST2 DIRAS1 DNAJC5B DNMT3L DOCK3 E2F2 EFCC1 EIF4E3 ELMO1 ELOB EMC8 ENSA EPS15L1 EPX EXO1 EXOC2 FAM133B FAM193A FAM43A FBXW7 FOSL1 FOXK2 FOXO1 FOXP1 GATA3 GCA GFI1B GLB1 GLCCI1 GLDC GMIP GPR65 GRB10 GRPEL1 GUCA1B H3-3B HABP2 HBS1L HIVEP2 HIVEP3 HMGB1 HNF1A HSF2BP ICE2 IFITM2 IKZF1 IKZF2 IL15RA IL17RA IL33R IL4R IL5RA INPP5D INPP5E IQCN IRF4 IRF5 ITGA4 ITGB8 ITPKB JAG1 JAK1 JAK2 JMJD1C KDM6B KIF27 KLF12 KLF3 KLRG1 KMT5A KPNA2 KPNA7 LBH LGALS14 LMO2 LPAR1 LPL LPP LRRC36 LTBR MAP2K2 MAPT MARK4 MDM4 MGAT5 MIPOL1 MOGAT2 MRPL3 NCF2 NDFIP1 NDUFAF6 NDUFS5 NEU2 NFKBIA NLRC5 NOL4L NOSTRIN NRIP1 NRROS NUCB2 PDE8B PHETA1 PHLDA2 PIK3R5 PKD1 PLB1 PLCL2 PLD1 PLEC PPARG PPTC7 PRKAR2A PRKDC PSG1 PTPN12 PTPRA PTPRC RAB8A RAP1GAP2 RAPSN RARB RASGRP1 RBBP8 RBPMS RCL1 RCOR1 RERE RESF1 RGS14 RHBDD2 RIN3 RNF39 RORA RPS6KA4 RTF1 RUNX1 RUNX2 SBF2 SCD5 SCUBE1 SEC61A1 SEMA7A SERPINB11 SESN2 SHARPIN SIRPB1 SLAMF1 SLC12A2 SLC13A4 SLC25A48 SLC35A5 SLC7A11 SLC9A5 SLFN12L SMAD2 SMAD3 SMAD7 SP140 SPATA45 SPMIP7 SPSB1 SREBF1 STAT4 STAT6 STX1B STXBP6 SYMPK TBC1D14 TBC1D22B TCEA2 TET3 TMEM131 TMEM156 TMEM232 TNFRSF10B TNFRSF11B TNFRSF1A TNFSF8 TNIP1 TOX2 TP53 TP53BP1 TPD52 TRERF1 TRMT10C TSPAN32 TUBGCP6 UBAC2 UBE3C VMP1 WDR36 WWP2 ZFP90 ZFPM1 ZFPM2 ZNF282

Column: jamanetwopen-e2235648-s002.xlsx-eTable_7-Unnamed_2
Genes (25): ABO BCL2A1 CCR2 CEBPE CFAP184 CSNK1G1 CXCR4 DOCK10 EHD4 ENSA EXOC3L2 IL17RA IRF8 KCNN4 KDELR2 LSP1 LTBR LYZ NKX2-3 OR2K2 PDGFRB SSH2 TGFBR3 TRPS1 UBASH3B
